Gene lists read by software from the paper's tables and supplementary files (Rummagene). Names were converted to human gene symbols, whatever the organism studied; row order is not kept.

Genes (5): FTO, HDAC5, METTL14, METTL3, PTEN
Column: 41419_2020_Article_3312.nxml--Unnamed_0
Caption: accordance with the protocol as follows: 95 °C for 5 min, 95 °C for **1**  Primers of human HDAC5, Fibronectin, Collagen 1, Collagen 3, FTO, METTL3, METTL14, PTEN, and 18SHDAC5FibronectinCollagen 1Collagen 3FTOMETTL3METTL14PTEN18S

Paper: PMC7791055
